Paper: PMC6075738 (part 10 of 18)
Gene lists read by software from the paper's tables and supplementary files (Rummagene). Names were converted to human gene symbols, whatever the organism studied; row order is not kept.

Column: NIHMS977848-supplement-6.xlsx-PureEmbryonal_to_NonSemOREmbry-Unnamed_265
Caption: we defined a ranked series of miRNAs that distinguish seminoma, EC, and other NSGCTs (**Table S5**)
Genes (1182): A4GALT AARS2 AASS ABCB8 ABCG2 ABHD12B ACBD7 ACER2 ACHE ACOT4 ACOT7 ACOT8 ACOXL ACP3 ACSBG2 ACSL6 ACTL8 ADAD2 ADD2 ADGRG2 ADORA2A ADORA2B ADRA2C ADTRP AEN AFG1L AGL AHCYL2 AIRE AK4 AKAP1 AKIRIN1 ALDOA ALDOC ALG6 ALOX12 ALPG ALPL ALPP ALYREF AMZ1 ANK1 ANKRD2 ANKRD24 ANKRD35 ANKRD55 AP1S1 AP2B1 APOBEC3D APOBEC3F APOBEC3G AQP9 ARFGEF1 ARGFX ARHGAP8 ARHGDIG ARHGEF16 ARPC1B ARRB1 ARRDC2 ARSL ARX ASH2L ASIC3 ASNS ASPHD1 ASRGL1 ATAD3A ATAD3B ATAD3C ATG3 ATG5 ATG9B ATIC ATP12A ATP5MC1 ATP5MF ATP5PD ATP6V0A4 ATP6V0B ATXN7L1 AURKAIP1 AVP B3GNT7 B4GALNT2 BARX1 BATF3 BBC3 BCAT1 BCL2A1 BDNF BEND3 BEND4 BFSP2 BHLHE23 BHMT BHMT2 BIK BNIP3 BOLA2 BOP1 BRCA1 BRDT BRIX1 BRWD3 BSG BSND BTBD18 BTLA BUD23 C10orf95 C12orf60 C1QBP C2CD4C C2CD5 C5orf47 C5orf58 C7orf57 C9orf40 C9orf43 C9orf85 CABYR CACNA1B CALR3 CAMKV CAMP CARD11 CARMIL2 CASQ1 CATSPER3 CATSPERG CATSPERT CATSPERZ CBFA2T2 CBR3 CBS CCDC172 CCDC62 CCDC63 CCL24 CCL26 CCL8 CCNA1 CCNB1 CCNP CCPG1 CCR8 CCT3 CCT5 CD1D CD300LB CD320 CD9 CDA CDC25A CDC6 CDCA7L CDHR1 CDK5 CDK7 CDKL4 CDT1 CEACAM1 CEBPZ CENPA CENPP CETN3 CFAP251 CFAP95 CGAS CHAC1 CHCHD2 CHCHD3 CHCHD4 CHEK2 CHI3L2 CHRM5 CHRNB3 CHRNB4 CHRNE CHST12 CHST4 CHST7 CHST8 CKMT1A CKMT1B CKS1B CKS2 CLC CLCN1 CLEC12B CLEC2L CLEC4G CLEC7A CLEC9A CLPB CMSS1 CNIH4 CNR2 COA7 COL20A1 COX4I1 COX5A COX5B COX6A1 COX6C COX7A1 COX7A2 COX7B COX7C COX8C CPNE7 CPNE9 CR1L CRHR1 CRIP1 CRYBA4 CRYBB1 CRYGB CSF2RA CSH1 CSH2 CTH CTPS1 CTRL CYCS CYP2B6 CYP2S1 DCAF12L1 DCAF4 DCPH1 DCTN5 DCXR DDIT3 DDT DDX25 DDX31 DDX39A DDX4 DDX43 DENND3 DEPTOR DESI1 DFFA DHX37 DIAPH2 DLG3 DLGAP3 DLGAP5 DLL3 DMRTB1 DNAAF11 DNAJA4 DNAJB6 DNAJC15 DNAJC2 DNAJC25 DNAJC5G DND1 DNMT3B DNMT3L DNTT DOC2A DOCK6 DPF1 DPH6 DPPA2 DPPA3 DPPA4 DPPA5 DRAXIN DSCC1 DUSP16 DUSP5 DYSF EBNA1BP2 EBPL ECE2 ECPAS EFCAB10 EFR3B EGR4 EID3 EIF3B EIF3C EIF3K EIF4A1 EIF5A ELOC ELOVL3 EMC6 EMG1 EN1 ENO1 ENPP1 EPHA8 EPHB4 EPHX3 EPPK1 ERCC6L ERICH5 ERRFI1 ESCO1 ESRP1 ESRRB ESX1 ETV4 EVPLL EXD1 EXOSC5 F11R F12 F2RL1 FABP5 FADS3 FAF1 FAM131B FAM133A FAM151A FAM162B FAM228A FAM9C FASTKD4 FBP1 FBXO36 FCER2 FCGBP FCHO1 FDXR FGD4 FGF19 FGF4 FGFR4 FIBCD1 FKBP4 FKBP6 FLAD1 FLVCR1 FNDC11 FOSL1 FOXB2 FOXD3 FOXE3 FOXH1 FOXR1 FPR2 FRAT1 FRAT2 FTHL17 FXN FXYD4 FXYD5 G6PC3 GABARAPL1 GABRB3 GABRQ GAD2 GADD45GIP1 GAL GALNT6 GALR2 GARIN1B GARIN5A GAS7 GBX2 GCAT GCGR GCH1 GCM1 GCNA GCNT2 GDF3 GDPD2 GEMIN6 GFPT1 GFRA3 GH1 GINS3 GIP GJA10 GJB7 GK GK3 GLB1L3 GLDC GLS2 GLUD1 GNL2 GNPTAB GP5 GPR160 GPR19 GPR3 GPRC5A GPRC6A GPX2 GRB7 GRIP2 GRK3 GRM4 GRPEL1 GSG1 GTPBP8 GTSF1 GUCA1A H2AC16 H2AC17 H2BC11 H2BC12 H2BC18 H3C4 H3C8 H4C8 HAP1 HBA2 HCAR1 HCCS HCN2 HDGFL1 HELLS HENMT1 HERC5 HES2 HESX1 HHLA1 HK1 HMGA1 HMGB3 HMX1 HNRNPAB HORMAD1 HPDL HPRT1 HRK HSBP1L1 HSF5 HSPA4 HSPA9 HSPE1 HTR1D HTR3A HUS1 HUS1B HYAL4 HYKK HYOU1 HYPK ICOSLG IFITM1 IFITM3 IFRD1 IL12B IL13RA2 IL15 IL23A IL32 IL6 IL6R ILRUN IMPA2 INA INPP5D INTS8 IQGAP2 IQSEC2 IRX4 ISCA1 ISM2 ISOC2 ITGAX JADE2 JARID2 JPT1 KASH5 KAT7 KATNB1 KBTBD8 KCNA7 KCNC4 KCNG2 KCNG3 KCNK13 KCNK4 KDM7A KGD4 KHDC1L KHDC3L KIF17 KLF17 KLF4 KLHL35 KLK13 KLK2 KLK8 KLRG2 KNG1 KPNA2 KRT18 KTI12 L1TD1 LARGE2 LARP1B LCP1 LDHA LDHB LDHD LDLRAP1 LHFPL4 LHX3 LILRA3 LILRA5 LILRB2 LILRB3 LIM2 LIN28B LOXHD1 LPCAT4 LRP4 LRPPRC LRRC34 LRRC47 LRRC56 LRRC59 LRRC69 LRRIQ4 LRWD1 LSM12 LSMEM2 LURAP1 LUZP4 LY6K LYAR LYPD5 M1AP MAD2L2 MAFA MAGOH MAN1C1 MANEAL MAP3K15 MAP4K1 MATK MBD3L2 MCM4 MCUB MDH2 MED15 MEIOB MELTF MFSD2A MFSD2B MICB MIF MIIP MKRN1 MLKL MLN MLNR MMP24 MNMIP1 MOG MOSPD1 MPV17L2 MRM1 MRPL12 MRPL15 MRPL16 MRPL18 MRPL20 MRPL37 MRPL39 MRPL41 MRPL58 MRPS12 MRPS15 MRPS17 MRPS23 MRPS24 MRPS30 MRPS5 MRS2 MRTO4 MSH2 MSH6 MSTO1 MT1A MT1E MT1F MT1G MT1H MT1M MT1X MT2A MTFR1 MTFR2 MTHFD1 MTHFD2 MTIF2 MTM1 MTOR MUC4 MYBBP1A MYBL2 MYCN MYH13 MYH7B MYO1G N4BP3 NAA11 NACAD NACC1 NANOG NANOGNB NANS NASP NAT16 NATD1 NCEH1 NDUFA12 NDUFA6 NDUFA8 NDUFAB1 NDUFAF4 NDUFB9 NDUFS5 NDUFS6 NDUFV2 NEFH NF2 NFE2 NFE2L3 NFKB2 NGB NGEF NHP2 NINJ2 NIT2 NLRP10 NLRP11 NLRP12 NLRP2 NLRP4 NLRP7 NME1 NME2 NMI NMRK2 NOBOX NOC2L NOC4L NOCT NODAL NOL7 NOP16 NOP2 NOP56 NOP58 NOPCHAP1 NOS1 NPAS1 NPM1 NPTX2 NR4A3 NR5A1 NR5A2 NRIP3 NRN1L NRROS NSMAF NSUN5 NTMT1 NUDC NUDT1 NUDT15 NUTM1 NUTM2F NUTM2G NYX OAT OAZ3 OBP2B OGDHL OIP5 OLAH OOEP OR1E1 OR2B6 OR3A3 ORAI1 ORC1 OTOA OTUD1 OTUD6A OXT PABPC1L2B PAGE2B PAPOLB PARN PARP1 PBX4 PCDHA13 PCED1B PCSK1 PCSK5 PDCD2L PDCL2 PDCL3 PDE1B PDE6G PDGFA PDPN PFDN4 PFKP PFN1 PGAM1 PGAM4 PGD PGK1 PGM2 PHB1 PHC1 PHKA1 PHLDA2 PHLDA3 PHOSPHO1 PIF1 PIM2 PINX1 PIPOX PITPNC1 PITPNM2 PIWIL1 PIWIL3 PKD1L1 PKD1L2 PLA2G10 PLA2G4F PLAC8L1 PLAU PLBD1 PLEKHA8 PLK3 PLK5 PLLP PMAIP1 PNLDC1 PNP PNPLA5 POLR2F POLR3G POLR3K POMC POP7 POU3F1 POU5F1 POU5F1B PPA1 PPARGC1B PPIA PPIH PPM1N PPP1R14A PPP1R2C PQBP1 PRAMEF1 PRAMEF11 PRAMEF12 PRAMEF2 PRAMEF20 PRAMEF4 PRAMEF6 PRAMEF8 PRB3 PRDM13 PRDM14 PRDM7 PRDM9 PRDX1 PRELID1 PRKACG PRKCG PROCR PRODH PRPS2 PRPSAP1 PRR13 PRR19 PRR35 PRSS21 PRSS41 PRUNE2 PSAT1 PSEN2 PSMA5 PSMB2 PSMB3 PSMB6 PSMC4 PSMD12 PSORS1C2 PSTK PTCH2 PTCRA PTDSS2 PTPN12 PTPN2 PTPRN PTPRR PTRH2 PUM3 PUS1 PYGB PYGL PYY QRICH2 RAB15 RAB19 RAB3B RAD21L1 RAD51 RAD54L RANBP1 RAP1GAP2 RASD1 RASGEF1A RASGRF2 RASGRP2 RASGRP4 RASL10A RASL11A RBM15 RBM28 RBMXL2 RBPJ RBPMS RBPMS2 RCC1 RCC2 RELL2 RENBP RESF1 RGCC RGS10 RHEBL1 RHOXF1 RIDA RMND1 RMND5B RNASE10 RNASEH1 RND2 RNF125 RNF138 RNF17 RNF19B RNF44 RPF2 RPGRIP1 RPL10L RPL12 RPL26L1 RPL36A RPL38 RPL3L RPL8 RPP25 RPP40 RPS14 RPSA RRAD RRAS2 RRM2B RRP12 RRS1 RSKR RTBDN RTP3 RYR1 S100P SAT1 SCN4A SCNN1A SDHB SDS SEC14L5 SEC61G SEH1L SEMA6A SENP2 SEPHS1 SEPHS2 SERPINB9 SERPINE1 SFTPD SH2B2 SH2D5 SHC3 SHCBP1L SHISA5 SHISAL2A SHOC1 SHOX SHPK SIGLEC11 SIRT1 SKA3 SLC12A3 SLC16A10 SLC16A3 SLC16A9 SLC17A7 SLC23A2 SLC25A16 SLC25A29 SLC25A33 SLC25A35 SLC25A39 SLC25A47 SLC25A5 SLC2A5 SLC30A2 SLC35F2 SLC35F6 SLC39A10 SLC45A4 SLC47A1 SLC52A1 SLC52A3 SLC5A5 SLC66A2 SLC66A3 SLC68A1 SLC6A3 SLC6A6 SLC6A8 SLC7A3 SLC8A2 SLC8B1 SLCO4A1 SLCO4C1 SLCO5A1 SLIRP SLX1B SLX9 SMAGP SNCB SNRPA1 SNRPB SNRPC SNRPD3 SNRPF SNRPG SNX2 SNX24 SNX5 SOWAHD SOX15 SOX2 SP8 SPATA22 SPATA31D1 SPATS1 SPHK1 SPIC SPINK2 SPMAP2 SPMIP9 SPSB2 SPZ1 SREBF1 SRM SRMS SSBP1 SSU72 SSX2 ST8SIA5 ST8SIA6 STAG3 STAR STC2 STEAP1 STIL STK10 STOM SUCLA2 SULT1A3 SULT4A1 SUN3 SURF2 SURF6 SUSD2 SUSD3 SV2C SYCP2L SYCP3 SYN2 SYN3 SYNGR3 SYT12 SYT2 TAF13 TAF4B TAF7L TALDO1 TARS1 TBC1D23 TBC1D7 TBCD TBPL2 TBXT TCEA1 TCERG1L TCF15 TCF7 TCL1B TCOF1 TDRD1 TDRD10 TDRD6 TDRD9 TEAD4 TENT5B TERF1 TERT TET1 TEX11 TEX13B TEX14 TEX19 TFAP2C TFB1M TFCP2L1 TFDP2 TGM7 TGS1 THOC5 TICRR TIGAR TIMM10 TIMM50 TIMM8A TIMP4 TJP2 TKT TM4SF19 TMC1 TMC7 TMEM154 TMEM160 TMEM171 TMEM31 TMEM52 TMEM74 TNFRSF8 TNFSF9 TNNT1 TOMM22 TOMM40 TOMM7 TOP1MT TPD52 TPO TPRX1 TPST2 TRIB3 TRIM16 TRIM43 TRIM49 TRIM51 TRIM54 TRIM58 TRIM60 TRIM61 TRIML2 TRMT1 TRNP1 TRPM2 TRPM6 TSACC TSBP1 TSGA10IP TSKS TSLIG1 TTLL12 TUBA1C TUBA3D TUBB4A TULP2 TXN TXNDC12 TXNRD1 UBAP2 UBASH3B UBE2C UBE2S UBE2T UBIAD1 UBXN8 UCHL3 UGP2 UGT3A2 ULBP1 ULBP2 UMODL1 UMPS UNC13A UNG UPP1 UQCRH UQCRHL USP28 USP29 USP32 USP44 USP6 UTF1 UTP6 UTS2R VAT1 VCY VENTX VGF VSIG10 VSNL1 WARS1 WDHD1 WDR4 WDR44 WDR55 WDR62 WDR74 WDR87 WDR97 WIPF3 WNT3 YARS1 YIPF4 YRDC ZAN ZAR1 ZBTB2 ZBTB32 ZDHHC19 ZFP42 ZFP57 ZGRF1 ZNF100 ZNF138 ZNF157 ZNF165 ZNF208 ZNF215 ZNF257 ZNF273 ZNF296 ZNF398 ZNF483 ZNF486 ZNF490 ZNF492 ZNF525 ZNF534 ZNF541 ZNF560 ZNF57 ZNF578 ZNF589 ZNF593 ZNF600 ZNF675 ZNF676 ZNF682 ZNF695 ZNF696 ZNF716 ZNF878 ZNF90 ZSCAN10 ZSCAN2 ZSCAN4 ZSWIM3 ZYG11A

Column: NIHMS977848-supplement-6.xlsx-PureEmbryonal_to_NonSemOREmbry-Unnamed_381; NIHMS977848-supplement-6.xlsx-PureEmbryonal_to_NonSemOREmbry-Unnamed_726
Caption: we defined a ranked series of miRNAs that distinguish seminoma, EC, and other NSGCTs (**Table S5**)
Genes (1636): AADAT ABAT ABCC6 ABCC9 ABHD4 ABHD8 ABL1 ACADSB ACAP3 ACKR3 ACOX2 ACTA1 ACTC1 ACVR2A ACY3 ADAMTS1 ADAMTS18 ADAMTS19 ADAMTS3 ADAMTS6 ADAMTS7 ADAMTS8 ADAMTS9 ADCY2 ADCY5 ADCY6 ADCY8 ADGRB2 ADGRF4 ADGRL3 ADH6 ADRA1A ADRB3 ADSS1 AFP AGPAT3 AGPAT4 AGR2 AGRN AGT AGXT AHDC1 AHNAK AHSG AJM1 AJUBA AK3 AK9 AKAP13 AKAP19 AKAP6 AKR1D1 ALCAM ALDH3B2 ALDH5A1 ALDOB ALK ALPI ALPK2 ALPK3 ALX1 AMBP AMOT AMOTL1 ANG ANGPT2 ANKAR ANKMY1 ANKMY2 ANKRD1 ANKRD36 ANKRD50 ANKRD52 ANKRD6 ANKS1B ANKS4B ANO8 ANOS1 ANPEP ANTXR1 ANXA9 APCDD1 APCDD1L APOA4 APOBEC2 APOLD1 APOM APPBP2 APPL2 ARB2A ARHGAP21 ARHGAP24 ARHGAP28 ARHGAP35 ARHGAP6 ARHGEF17 ARHGEF4 ARHGEF40 ARL10 ARL14 ARMCX3 ARMCX6 ARNT2 ARSB ARSJ ASAP2 ASB13 ASB16 ASCL4 ASGR1 ASXL1 ATAT1 ATF7 ATOH7 ATOSA ATP10B ATP13A4 ATP1A2 ATP1B1 ATP2B2 ATP9A ATXN7L3B AUTS2 B3GALNT1 B3GALT1 B3GAT2 B3GNT8 B3GNT9 BAHCC1 BAZ1A BAZ2B BBS1 BBS10 BBS5 BCAM BCAR3 BCAS1 BCAT2 BCHE BCKDHB BCL2L2 BCL7C BCO1 BCORL1 BDKRB2 BIVM BLTP1 BMF BMP1 BMP2 BMP3 BMP4 BMP5 BMP7 BMPER BRINP3 BRSK1 BTBD19 BTBD3 C10orf71 C14orf132 C15orf62 C17orf100 C17orf78 C1QL4 C1QTNF3 C1QTNF7 C1RL C1orf116 C1orf198 C1orf21 C20orf204 C20orf96 C21orf58 C22orf15 C2orf72 C3orf18 C4orf36 C5 C5orf24 CA11 CA14 CABLES2 CACNA1C CACNA1D CACNA1G CADM1 CADM4 CALML4 CAMK2A CAMK2D CAP2 CAPN13 CAPN14 CAPN6 CAPN7 CAPN8 CAPN9 CARD8 CARF CASK CASP12 CBLB CBLN2 CBX5 CCBE1 CCDC102A CCDC122 CCDC142 CCDC148 CCDC154 CCDC177 CCDC183 CCDC191 CCDC30 CCDC40 CCDC68 CCDC85A CCDC92 CCL15 CCND1 CCND2 CCNG2 CD1A CD99L2 CDC14A CDC20B CDC42EP3 CDH12 CDH13 CDH17 CDH20 CDH22 CDH24 CDH6 CDHR2 CDHR3 CDHR5 CDK19 CEACAM5 CELF2 CELSR1 CEP162 CEP290 CERK CERS6 CFAP44 CFC1B CFL2 CFTR CGB7 CHD7 CHD9 CHMP3 CHN1 CHRM2 CHRM3 CHRNG CHST9 CIC CITED2 CIZ1 CLCF1 CLDN18 CLDN19 CLDN2 CLHC1 CLIC6 CLIP2 CLIP4 CLSTN3 CLUL1 CLVS2 CLXN CMTM5 CNIH3 CNKSR3 CNN3 CNTN3 CNTN5 CNTN6 CNTNAP1 CNTNAP4 CNTRL COBLL1 COL13A1 COL18A1 COL19A1 COL21A1 COL23A1 COL24A1 COL27A1 COL2A1 COL4A1 COL4A2 COL4A5 COL4A6 COL5A2 COL9A2 COLEC12 COLGALT2 COLQ CPA6 CPED1 CPLANE1 CPS1 CPZ CRABP2 CRACD CRACR2B CRB2 CREB3L3 CROT CRTC3 CRX CSAD CSGALNACT2 CSMD3 CSPG4 CSRNP3 CST4 CSTPP1 CTDSP2 CTF1 CTNNB1 CTSE CTTNBP2 CUBN CUEDC1 CUEDC2 CUL7 CUL9 CXCL14 CXCL6 CXXC4 CYP26A1 CYP26B1 CYP2J2 CYP2W1 CYP3A5 CYP4A11 CYP4F3 CYP4X1 CYTL1 D2HGDH DACH2 DACT3 DBH DCAF5 DCBLD2 DCDC2 DCHS1 DCLK2 DCX DDAH2 DDHD2 DDR1 DDR2 DENND11 DENND5B DGKB DHFR2 DIO1 DIO3 DIP2A DIP2C DIPK2A DIRAS2 DISP1 DKK1 DLL1 DLX5 DMPK DNAJC22 DNM1 DOCK1 DOK4 DOK6 DPP10 DSCAM DTX3 DTX4 DUOX2 DUSP19 DUSP6 DYNLT5 DZIP1 DZIP1L EBF2 EBF4 EDAR EDNRA EDNRB EEF1AKMT3 EEPD1 EFCAB7 EFEMP2 EFHC1 EFNA1 EFNA5 EFNB1 EFNB3 EFS EGF EGFR EHBP1 EHD3 EHF ELAC1 ELOVL2 EME2 EMILIN3 EML1 EMP1 EMP2 ENAM ENC1 ENKUR ENPEP ENPP7 ENTPD3 ENTPD5 EPC1 EPHA3 EPHA4 EPHB2 EPHB3 EPHX2 EPM2AIP1 EPS8L3 EPX ERLN ERP27 ESPNL ESRRG ETS2 EVC EXD2 EXT1 EYA1 EYA2 F10 F2RL2 F7 FAAH2 FABP1 FABP7 FADS1 FAM111A FAM111B FAM114A1 FAM131A FAM131C FAM13A FAM161B FAM167A FAM171A1 FAM171A2 FAM171B FAM174B FAM181B FAM217B FAM227B FAM3D FAM89A FAM8A1 FARP1 FARP2 FAT3 FAT4 FAXDC2 FBLN7 FBN2 FBN3 FBXL2 FBXO17 FBXO3 FBXW8 FCER1A FER1L5 FERMT2 FGB FGF13 FGF9 FGFBP3 FGFRL1 FGG FHOD3 FIZ1 FKBP10 FKBP7 FKBP9 FLRT1 FLRT2 FLRT3 FLT1 FMO4 FMOD FN1 FNDC3A FNDC5 FOLR1 FOXA1 FOXA2 FOXC1 FOXD2 FOXD4 FOXF1 FOXF2 FOXI1 FOXJ2 FOXL1 FOXO1 FOXP2 FOXP4 FOXQ1 FRAS1 FREM1 FREM2 FRMD4A FRRS1 FRY FRZB FSCN2 FSD1L FST FSTL1 FSTL5 FTCD FUT2 FUT9 FYB2 FYTTD1 FZD1 FZD2 FZD4 FZD7 GAB2 GABRP GAD1 GADL1 GAL3ST3 GALC GALNT4 GALNT5 GAS1 GAS2 GATA3 GATA6 GATAD2B GCK GCNT4 GDAP1 GDF6 GHR GJB1 GLI3 GLIS1 GLP2R GLYATL1 GLYATL2 GNB3 GNG2 GNPAT GNPDA2 GNRH2 GOLM2 GP2 GPC6 GPD1 GPD1L GPER1 GPR135 GPR137C GPR161 GPR162 GPR20 GPR21 GPR35 GPR39 GPRASP1 GPRIN2 GPSM1 GPSM2 GPT GPX8 GREB1L GRHL2 GRIK1 GRIN2B GRK1 GRM1 GRM3 GRM7 GRP GRPR GSC GTF2IRD2 GTF2IRD2B GUCY1A1 GUCY1A2 GULP1 H1-0 HAAO HABP2 HAL HAND2 HAPLN1 HAPLN4 HAS2 HCN1 HCN3 HCRTR1 HDGF HECTD2 HECW1 HEPH HERPUD2 HES1 HEY1 HGD HGSNAT HHAT HHIP HHLA2 HIF3A HIVEP1 HLX HMCN1 HMGA2 HMGCLL1 HMGCS2 HNF1A HNF1B HOMEZ HOOK2 HOXA10 HOXB5 HOXB6 HOXC4 HOXD10 HOXD11 HPGD HPN HPX HRC HS3ST3B1 HSD17B14 HSD17B2 HSF2 HTR1E HTR2A HUNK IAPP ICA1L ID2 IDH2 IDS IFT140 IFT80 IFT81 IGDCC4 IGFALS IGFBP5 IGSF21 IGSF5 IGSF9 IKZF2 IL11RA IL17RC IL17RE IL36RN ING4 INKA1 INPPL1 INS-IGF2 INSC INSRR IP6K3 IQCN IQSEC3 IRAG2 IRS1 IRX3 IRX5 ISL1 ISM1 ISOC1 ISX ITGA5 ITGA8 ITGB6 ITGB8 ITIH2 ITIH5 ITPKB ITPRID2 IVNS1ABP JAKMIP2 JPH2 KALRN KANK1 KANK2 KANK4 KATNIP KAZALD1 KBTBD11 KCNA1 KCNAB3 KCNF1 KCNJ16 KCNJ2 KCNJ3 KCNK2 KCNMB2 KCNRG KCTD11 KCTD18 KCTD20 KDM6B KHDRBS2 KHNYN KIAA1328 KIAA1614 KIDINS220 KIF26B KIFAP3 KITLG KL KLF12 KLHDC1 KLHDC10 KLHDC7A KLHDC8B KLHL13 KLHL14 KLHL20 KLHL22 KLHL23 KLHL26 KLHL30 KLHL31 KLHL41 KLHL42 KLHL5 KLHL8 KLHL9 KMT2E KRCC1 KRT17 KRT19 KRT222 KRT5 KY LAMB2 LANCL1 LBH LBX2 LCN2 LGI2 LGR5 LHFPL2 LIFR LIN52 LINGO2 LIX1 LMNTD1 LMO3 LMO7 LMOD2 LMTK1 LMX1A LNP1 LNPK LOX LOXL4 LPA LPGAT1 LRATD1 LRIG3 LRP1 LRP12 LRP2 LRP5 LRRC1 LRRC17 LRRC24 LRRC49 LRRC7 LRRIQ1 LRRK2 LRRN1 LSAMP LTBP1 LTBP3 LURAP1L LUZP2 LY6G6D LYPD6 LYPD6B LYRM9 LZTFL1 LZTS2 MAB21L1 MAB21L2 MAB21L4 MACIR MACROH2A1 MACROH2A2 MAF MAGED1 MAGED4B MAGEH1 MAGI3 MAML2 MAML3 MAMSTR MAN1A1 MANEA MAP3K13 MAP3K20 MAP4K5 MAP7D1 MAPK10 MAPK8IP3 MARCKS MARVELD1 MASP1 MAST4 MATCAP2 MATN3 MB MBD5 MBTPS1 MCC MCF2L MECOM MED12 MEGF6 MEGF8 MEGF9 MEIS1 MEIS2 MEP1A METTL24 MEX3A MEX3B MFAP2 MGAT5 MIB1 MINDY1 MIPOL1 MISP MLLT3 MME MMP10 MMP13 MMP14 MMP16 MNS1 MOAP1 MON2 MORN4 MPPED1 MPZL1 MPZL3 MRC2 MRTFB MSANTD4 MSI1 MSL1 MST1 MSTN MSX1 MTERF2 MTHFD2L MTMR11 MTSS2 MTTP MUC17 MUC2 MUC6 MVB12B MXRA8 MYBPH MYEF2 MYH6 MYL3 MYL4 MYL7 MYLK4 MYO15B MYO3B MYO6 MYOCD MYORG MYRF MZF1 NAA40 NAALAD2 NAALADL2 NAB1 NAB2 NADK2 NAT2 NAT8 NAV2 NBEA NBPF1 NBPF10 NBPF14 NBPF15 NBPF9 NCKAP5 NCOA6 NCS1 NDN NDNF NDRG2 NEBL NECTIN3 NEDD9 NEO1 NET1 NEU4 NFASC NFATC4 NGF NHERF4 NHS NID1 NID2 NINL NKAIN2 NLGN3 NME4 NME7 NME9 NOL4L NOTCH2 NOTCH3 NOTCH4 NOTUM NOXA1 NPC1L1 NPHP1 NPHP3 NPNT NPR2 NPR3 NPY NR0B2 NR2C2 NR2F1 NREP NRG2 NRIP1 NRIP2 NRP1 NRP2 NRXN1 NT5DC2 NTF3 NTF4 NTM NTN1 NTN3 NTN5 NTS NUDT17 NUMA1 NUTM2A NUTM2D NWD2 NXPH1 NXPH4 NYNRIN OBSCN OBSL1 OCA2 OGG1 OLFM4 OLFML2A OLFML3 OPCML OPHN1 ORAI2 ORAI3 OSBP2 OSR1 OTX1 OXER1 OXR1 P2RY1 P3H2 P3H3 P3H4 PABPC4L PACS2 PAM PAMR1 PAPPA2 PAPSS1 PARD3B PARD6G PAX7 PAX9 PBLD PBX2 PCBP4 PCDH10 PCDH18 PCDH20 PCDH7 PCDH8 PCDHA8 PCDHB10 PCDHB11 PCDHB13 PCDHB14 PCDHB2 PCDHB5 PCDHB6 PCDHB8 PCED1A PCK1 PCLAF PCNX4 PCOLCE PCP4 PCSK2 PDE10A PDE11A PDE3A PDE4D PDE5A PDE9A PDGFC PDGFD PDGFRB PDK2 PDLIM7 PDX1 PDZK1 PDZRN3 PFKM PGA3 PGA5 PGAP1 PGCKA1 PHC2 PHEX PHF21A PHLDB2 PIEZO2 PIGR PIGZ PIK3C2B PIK3C2G PIK3R1 PITX1 PITX2 PKD1 PKDCC PKHD1 PKNOX2 PKP4 PLA2G12B PLAGL1 PLAGL2 PLCB1 PLCE1 PLCH1 PLCL1 PLCL2 PLEKHA6 PLEKHG2 PLEKHG3 PLEKHH2 PLEKHM3 PLK2 PLPPR1 PLPPR5 PLSCR3 PLXNA2 PLXNA3 PLXNB1 PM20D2 POFUT2 POFUT4 POGLUT3 PON2 POU2AF3 PPARA PPARGC1A PPFIBP1 PPFIBP2 PPP1R3E PPP3CA PRDM11 PRDM16 PRDM5 PRDM6 PRICKLE2 PRIMPOL PRKAA2 PRKACB PRKCE PRKD1 PRKG1 PRKG2 PRLR PROM2 PROSER3 PROX1 PRR15L PRR16 PRR18 PRRG2 PRRT1 PRRT2 PRSS1 PRTFDC1 PRTG PSCA PTCHD4 PTGDR2 PTGER1 PTGR3 PTHLH PTK6 PTMS PTN PTPN13 PTPN21 PTPRK PTPRM PTPRT PTX3 PURG PXK PXYLP1 RAB17 RAB25 RAB27B RAB38 RABGAP1 RABL2A RAI1 RALGDS RALGPS1 RAPGEFL1 RARA RARB RARG RASEF RASL10B RASSF10 RASSF6 RASSF9 RB1 RBBP8NL RBFOX2 RBL2 RBM20 RBP3 RD3 REG4 RELN REPIN1 RFLNA RFTN2 RGL2 RGMB RGN RGS12 RGS13 RGS5 RGS6 RGS9BP RHOB RHOBTB1 RHOBTB3 RHOU RILPL1 RIPK1 RIPOR2 RIT1 RNASEL RND3 RNF103 RNF112 RNF128 RNF144A RNF146 RNF152 RNF169 RNF208 RO60 ROBO1 ROBO2 ROR1 ROR2 RORA RPGRIP1L RPH3AL RPS6KA3 RSPO2 RSPO3 RTL5 RTL6 RTL8B RTL8C RUFY2 RWDD2B RXRA S1PR3 SALL1 SAMD10 SAMD11 SAMD14 SAMD5 SANBR SARDH SARM1 SATB1 SATB2 SAXO2 SBF2 SCARA3 SCARF2 SCGN SCMH1 SCN2B SCN4B SCN7A SCTR SCUBE3 SDC1 SDC3 SDK1 SEC16B SELENBP1 SELENOP SEMA3D SEMA3E SEMA3F SEMA3G SEMA4F SEMA4G SEMA5A SEMA5B SEMA6D SENP7 SERINC2 SERPINA10 SERPINA6 SERPINI1 SERTAD2 SETBP1 SFRP1 SFT2D3 SFTA2 SGCA SGCE SGCZ SGK2 SGPP1 SH3BP5 SH3D19 SH3YL1 SHANK2 SHH SHISA2 SHISA6 SHOX2 SHROOM1 SHROOM4 SHTN1 SIK2 SIPA1L3 SIX5 SLC10A7 SLC13A2 SLC15A2 SLC17A4 SLC1A1 SLC22A17 SLC22A2 SLC22A3 SLC22A5 SLC22A7 SLC22A8 SLC23A1 SLC23A3 SLC26A1 SLC26A2 SLC29A4 SLC2A10 SLC2A4RG SLC30A10 SLC34A3 SLC35E2B SLC38A3 SLC38A4 SLC39A2 SLC39A5 SLC39A6 SLC3A1 SLC40A1 SLC44A3 SLC44A4 SLC44A5 SLC46A1 SLC4A4 SLC5A3 SLC5A9 SLC6A15 SLC6A4 SLC7A9 SLC9B2 SLCO1C1 SLIT3 SLITRK3 SLITRK6 SMAD9 SMARCA1 SMARCD3 SMIM24 SMO SMPX SMTNL2 SMYD1 SNCA SNCAIP SNTB1 SNURF SNX1 SORBS2 SORCS3 SORD SOS1 SOSTDC1 SOWAHA SOX11 SOX12 SOX5 SOX6 SPAG16 SPAG17 SPATA20 SPATS2L SPDEF SPEF2 SPEG SPHK2 SPIN2A SPINK1 SPOCK3 SPOP SPTLC3 SPTSSB SPX SRC SRGAP3 SSBP2 SSTR5 ST3GAL1 ST6GAL2 ST6GALNAC5 ST8SIA1 ST8SIA2 STAP2 STC1 STK38 STON1 STOX1 STRA6 STX19 SUCLG2 SUFU SULT1B1 SULT1C2 SULT1E1 SUMF1 SUN2 SUOX SVIL SYDE1 SYNE3 SYNE4 SYNGAP1 SYNGR1 SYNJ2 SYT10 SYT4 SYT9 SYTL5 TAFA1 TANC1 TAS2R10 TAS2R14 TAS2R50 TBC1D19 TBC1D32 TBC1D9 TBL1X TBX15 TBX2 TBX3 TCAF1 TCEA3 TCF12 TCF4 TCF7L2 TCP11L2 TCTN1 TCTN2 TEAD1 TEAD3 TECTA TENM2 TENM4 TENT5A TET2 TGFB2 THBS3 THPO THRB THSD4 TIPARP TLCD4 TLCD5 TLL1 TM4SF18 TM4SF20 TM4SF4 TM7SF2 TMC4 TMEM100 TMEM106C TMEM107 TMEM14A TMEM169 TMEM17 TMEM170B TMEM178A TMEM198 TMEM216 TMEM253 TMEM263 TMEM59L TMEM79 TMEM88 TMEM98 TMLHE TMPRSS13 TMPRSS2 TMTC2 TNC TNFRSF11A TNFRSF19 TNFSF15 TNIK TNN TNNC1 TNNI1 TNNT2 TNS2 TOM1L1 TOX3 TP53I11 TP53I3 TP53INP1 TP63 TPPP3 TRAPPC9 TRIB2 TRIL TRIM3 TRIM5 TRIM67 TRIO TRO TRPC1 TRPC4 TRPC6 TRPM5 TRPV6 TSKU TSPAN1 TSPAN11 TSPAN2 TSPAN8 TSPOAP1 TSPYL4 TTC23 TTC28 TTC3 TTC33 TTC38 TTC9 TTLL3 TTN TTR TUB TUBB1 TWSG1 TXNDC16 UBE2E3 UBE2J1 UBQLN2 UGT8 UHRF2 UNC13C UNC5C UNC5CL UPK1B UPK2 UPK3A USH1C USH2A USP3 USP30 UTRN VANGL2 VASN VAX2 VCAN VEGFA VEPH1 VGLL1 VGLL4 VIL1 VILL VIPR2 VLDLR VPS13B VPS37D VPS9D1 VSTM2L VTCN1 VWA7 WASF1 WDR17 WDR31 WDR35 WDR86 WEE2 WFIKKN1 WIF1 WLS WNT11 WNT4 WNT5A XKR5 XPNPEP2 XXYLT1 YAF2 YAP1 YPEL1 ZBED3 ZBTB12 ZBTB22 ZBTB38 ZBTB4 ZBTB41 ZBTB47 ZC3H12B ZC3H6 ZC4H2 ZCCHC12 ZCCHC18 ZCCHC3 ZDHHC2 ZDHHC21 ZFHX3 ZFP14 ZFP90 ZFTA ZHX2 ZKSCAN7 ZMIZ1 ZMYND11 ZNF112 ZNF135 ZNF197 ZNF214 ZNF219 ZNF224 ZNF248 ZNF251 ZNF280D ZNF319 ZNF322 ZNF333 ZNF362 ZNF396 ZNF404 ZNF41 ZNF423 ZNF425 ZNF436 ZNF439 ZNF467 ZNF491 ZNF497 ZNF503 ZNF512 ZNF518B ZNF536 ZNF583 ZNF584 ZNF599 ZNF608 ZNF624 ZNF627 ZNF629 ZNF660 ZNF664 ZNF70 ZNF703 ZNF711 ZNF740 ZNF774 ZNF785 ZNF792 ZNF827 ZNF843 ZNF846 ZNF853 ZNF862 ZSCAN23 ZSCAN26 ZSWIM6 ZSWIM8

Column: NIHMS977848-supplement-6.xlsx-PureEmbryonal_to_NonSemOREmbry-Unnamed_414
Caption: we defined a ranked series of miRNAs that distinguish seminoma, EC, and other NSGCTs (**Table S5**)
Genes (1637): AADAT ABAT ABCC6 ABCC9 ABHD4 ABHD8 ABL1 ACADSB ACAP3 ACKR3 ACOX2 ACTA1 ACTC1 ACVR2A ACY3 ADAMTS1 ADAMTS18 ADAMTS19 ADAMTS3 ADAMTS6 ADAMTS7 ADAMTS8 ADAMTS9 ADCY2 ADCY5 ADCY6 ADCY8 ADGRB2 ADGRF4 ADGRL3 ADH6 ADRA1A ADRB3 ADSS1 AFP AGPAT3 AGPAT4 AGR2 AGRN AGT AGXT AHDC1 AHNAK AHSG AJM1 AJUBA AK3 AK9 AKAP13 AKAP19 AKAP6 AKR1D1 ALCAM ALDH3B2 ALDH5A1 ALDOB ALK ALPI ALPK2 ALPK3 ALX1 AMBP AMOT AMOTL1 ANG ANGPT2 ANKAR ANKMY1 ANKMY2 ANKRD1 ANKRD36 ANKRD50 ANKRD52 ANKRD6 ANKS1B ANKS4B ANO8 ANOS1 ANPEP ANTXR1 ANXA9 APCDD1 APCDD1L APOA4 APOBEC2 APOLD1 APOM APPBP2 APPL2 ARB2A ARHGAP21 ARHGAP24 ARHGAP28 ARHGAP35 ARHGAP6 ARHGEF17 ARHGEF4 ARHGEF40 ARL10 ARL14 ARMCX3 ARMCX6 ARNT2 ARSB ARSJ ASAP2 ASB13 ASB16 ASCL4 ASGR1 ASXL1 ATAT1 ATF7 ATOH7 ATOSA ATP10B ATP13A4 ATP1A2 ATP1B1 ATP2B2 ATP9A ATXN7L3B AUTS2 B3GALNT1 B3GALT1 B3GAT2 B3GNT8 B3GNT9 BAHCC1 BAZ1A BAZ2B BBS1 BBS10 BBS5 BCAM BCAR3 BCAS1 BCAT2 BCHE BCKDHB BCL2L2 BCL7C BCO1 BCORL1 BDKRB2 BIVM BLTP1 BMF BMP1 BMP2 BMP3 BMP4 BMP5 BMP7 BMPER BRINP3 BRSK1 BTBD19 BTBD3 C10orf71 C14orf132 C15orf62 C17orf100 C17orf78 C1QL4 C1QTNF3 C1QTNF7 C1RL C1orf116 C1orf198 C1orf21 C2 C20orf204 C20orf96 C21orf58 C22orf15 C2orf72 C3orf18 C4orf36 C5 C5orf24 CA11 CA14 CABLES2 CACNA1C CACNA1D CACNA1G CADM1 CADM4 CALML4 CAMK2A CAMK2D CAP2 CAPN13 CAPN14 CAPN6 CAPN7 CAPN8 CAPN9 CARD8 CARF CASK CASP12 CBLB CBLN2 CBX5 CCBE1 CCDC102A CCDC122 CCDC142 CCDC148 CCDC154 CCDC177 CCDC183 CCDC191 CCDC30 CCDC40 CCDC68 CCDC85A CCDC92 CCL15 CCND1 CCND2 CCNG2 CD1A CD99L2 CDC14A CDC20B CDC42EP3 CDH12 CDH13 CDH17 CDH20 CDH22 CDH24 CDH6 CDHR2 CDHR3 CDHR5 CDK19 CEACAM5 CELF2 CELSR1 CEP162 CEP290 CERK CERS6 CFAP44 CFC1B CFL2 CFTR CGB7 CHD7 CHD9 CHMP3 CHN1 CHRM2 CHRM3 CHRNG CHST9 CIC CITED2 CIZ1 CLCF1 CLDN18 CLDN19 CLDN2 CLHC1 CLIC6 CLIP2 CLIP4 CLSTN3 CLUL1 CLVS2 CLXN CMTM5 CNIH3 CNKSR3 CNN3 CNTN3 CNTN5 CNTN6 CNTNAP1 CNTNAP4 CNTRL COBLL1 COL13A1 COL18A1 COL19A1 COL21A1 COL23A1 COL24A1 COL27A1 COL2A1 COL4A1 COL4A2 COL4A5 COL4A6 COL5A2 COL9A2 COLEC12 COLGALT2 COLQ CPA6 CPED1 CPLANE1 CPS1 CPZ CRABP2 CRACD CRACR2B CRB2 CREB3L3 CROT CRTC3 CRX CSAD CSGALNACT2 CSMD3 CSPG4 CSRNP3 CST4 CSTPP1 CTDSP2 CTF1 CTNNB1 CTSE CTTNBP2 CUBN CUEDC1 CUEDC2 CUL7 CUL9 CXCL14 CXCL6 CXXC4 CYP26A1 CYP26B1 CYP2J2 CYP2W1 CYP3A5 CYP4A11 CYP4F3 CYP4X1 CYTL1 D2HGDH DACH2 DACT3 DBH DCAF5 DCBLD2 DCDC2 DCHS1 DCLK2 DCX DDAH2 DDHD2 DDR1 DDR2 DENND11 DENND5B DGKB DHFR2 DIO1 DIO3 DIP2A DIP2C DIPK2A DIRAS2 DISP1 DKK1 DLL1 DLX5 DMPK DNAJC22 DNM1 DOCK1 DOK4 DOK6 DPP10 DSCAM DTX3 DTX4 DUOX2 DUSP19 DUSP6 DYNLT5 DZIP1 DZIP1L EBF2 EBF4 EDAR EDNRA EDNRB EEF1AKMT3 EEPD1 EFCAB7 EFEMP2 EFHC1 EFNA1 EFNA5 EFNB1 EFNB3 EFS EGF EGFR EHBP1 EHD3 EHF ELAC1 ELOVL2 EME2 EMILIN3 EML1 EMP1 EMP2 ENAM ENC1 ENKUR ENPEP ENPP7 ENTPD3 ENTPD5 EPC1 EPHA3 EPHA4 EPHB2 EPHB3 EPHX2 EPM2AIP1 EPS8L3 EPX ERLN ERP27 ESPNL ESRRG ETS2 EVC EXD2 EXT1 EYA1 EYA2 F10 F2RL2 F7 FAAH2 FABP1 FABP7 FADS1 FAM111A FAM111B FAM114A1 FAM131A FAM131C FAM13A FAM161B FAM167A FAM171A1 FAM171A2 FAM171B FAM174B FAM181B FAM217B FAM227B FAM3D FAM89A FAM8A1 FARP1 FARP2 FAT3 FAT4 FAXDC2 FBLN7 FBN2 FBN3 FBXL2 FBXO17 FBXO3 FBXW8 FCER1A FER1L5 FERMT2 FGB FGF13 FGF9 FGFBP3 FGFRL1 FGG FHOD3 FIZ1 FKBP10 FKBP7 FKBP9 FLRT1 FLRT2 FLRT3 FLT1 FMO4 FMOD FN1 FNDC3A FNDC5 FOLR1 FOXA1 FOXA2 FOXC1 FOXD2 FOXD4 FOXF1 FOXF2 FOXI1 FOXJ2 FOXL1 FOXO1 FOXP2 FOXP4 FOXQ1 FRAS1 FREM1 FREM2 FRMD4A FRRS1 FRY FRZB FSCN2 FSD1L FST FSTL1 FSTL5 FTCD FUT2 FUT9 FYB2 FYTTD1 FZD1 FZD2 FZD4 FZD7 GAB2 GABRP GAD1 GADL1 GAL3ST3 GALC GALNT4 GALNT5 GAS1 GAS2 GATA3 GATA6 GATAD2B GCK GCNT4 GDAP1 GDF6 GHR GJB1 GLI3 GLIS1 GLP2R GLYATL1 GLYATL2 GNB3 GNG2 GNPAT GNPDA2 GNRH2 GOLM2 GP2 GPC6 GPD1 GPD1L GPER1 GPR135 GPR137C GPR161 GPR162 GPR20 GPR21 GPR35 GPR39 GPRASP1 GPRIN2 GPSM1 GPSM2 GPT GPX8 GREB1L GRHL2 GRIK1 GRIN2B GRK1 GRM1 GRM3 GRM7 GRP GRPR GSC GTF2IRD2 GTF2IRD2B GUCY1A1 GUCY1A2 GULP1 H1-0 HAAO HABP2 HAL HAND2 HAPLN1 HAPLN4 HAS2 HCN1 HCN3 HCRTR1 HDGF HECTD2 HECW1 HEPH HERPUD2 HES1 HEY1 HGD HGSNAT HHAT HHIP HHLA2 HIF3A HIVEP1 HLX HMCN1 HMGA2 HMGCLL1 HMGCS2 HNF1A HNF1B HOMEZ HOOK2 HOXA10 HOXB5 HOXB6 HOXC4 HOXD10 HOXD11 HPGD HPN HPX HRC HS3ST3B1 HSD17B14 HSD17B2 HSF2 HTR1E HTR2A HUNK IAPP ICA1L ID2 IDH2 IDS IFT140 IFT80 IFT81 IGDCC4 IGFALS IGFBP5 IGSF21 IGSF5 IGSF9 IKZF2 IL11RA IL17RC IL17RE IL36RN ING4 INKA1 INPPL1 INS-IGF2 INSC INSRR IP6K3 IQCN IQSEC3 IRAG2 IRS1 IRX3 IRX5 ISL1 ISM1 ISOC1 ISX ITGA5 ITGA8 ITGB6 ITGB8 ITIH2 ITIH5 ITPKB ITPRID2 IVNS1ABP JAKMIP2 JPH2 KALRN KANK1 KANK2 KANK4 KATNIP KAZALD1 KBTBD11 KCNA1 KCNAB3 KCNF1 KCNJ16 KCNJ2 KCNJ3 KCNK2 KCNMB2 KCNRG KCTD11 KCTD18 KCTD20 KDM6B KHDRBS2 KHNYN KIAA1328 KIAA1614 KIDINS220 KIF26B KIFAP3 KITLG KL KLF12 KLHDC1 KLHDC10 KLHDC7A KLHDC8B KLHL13 KLHL14 KLHL20 KLHL22 KLHL23 KLHL26 KLHL30 KLHL31 KLHL41 KLHL42 KLHL5 KLHL8 KLHL9 KMT2E KRCC1 KRT17 KRT19 KRT222 KRT5 KY LAMB2 LANCL1 LBH LBX2 LCN2 LGI2 LGR5 LHFPL2 LIFR LIN52 LINGO2 LIX1 LMNTD1 LMO3 LMO7 LMOD2 LMTK1 LMX1A LNP1 LNPK LOX LOXL4 LPA LPGAT1 LRATD1 LRIG3 LRP1 LRP12 LRP2 LRP5 LRRC1 LRRC17 LRRC24 LRRC49 LRRC7 LRRIQ1 LRRK2 LRRN1 LSAMP LTBP1 LTBP3 LURAP1L LUZP2 LY6G6D LYPD6 LYPD6B LYRM9 LZTFL1 LZTS2 MAB21L1 MAB21L2 MAB21L4 MACIR MACROH2A1 MACROH2A2 MAF MAGED1 MAGED4B MAGEH1 MAGI3 MAML2 MAML3 MAMSTR MAN1A1 MANEA MAP3K13 MAP3K20 MAP4K5 MAP7D1 MAPK10 MAPK8IP3 MARCKS MARVELD1 MASP1 MAST4 MATCAP2 MATN3 MB MBD5 MBTPS1 MCC MCF2L MECOM MED12 MEGF6 MEGF8 MEGF9 MEIS1 MEIS2 MEP1A METTL24 MEX3A MEX3B MFAP2 MGAT5 MIB1 MINDY1 MIPOL1 MISP MLLT3 MME MMP10 MMP13 MMP14 MMP16 MNS1 MOAP1 MON2 MORN4 MPPED1 MPZL1 MPZL3 MRC2 MRTFB MSANTD4 MSI1 MSL1 MST1 MSTN MSX1 MTERF2 MTHFD2L MTMR11 MTSS2 MTTP MUC17 MUC2 MUC6 MVB12B MXRA8 MYBPH MYEF2 MYH6 MYL3 MYL4 MYL7 MYLK4 MYO15B MYO3B MYO6 MYOCD MYORG MYRF MZF1 NAA40 NAALAD2 NAALADL2 NAB1 NAB2 NADK2 NAT2 NAT8 NAV2 NBEA NBPF1 NBPF10 NBPF14 NBPF15 NBPF9 NCKAP5 NCOA6 NCS1 NDN NDNF NDRG2 NEBL NECTIN3 NEDD9 NEO1 NET1 NEU4 NFASC NFATC4 NGF NHERF4 NHS NID1 NID2 NINL NKAIN2 NLGN3 NME4 NME7 NME9 NOL4L NOTCH2 NOTCH3 NOTCH4 NOTUM NOXA1 NPC1L1 NPHP1 NPHP3 NPNT NPR2 NPR3 NPY NR0B2 NR2C2 NR2F1 NREP NRG2 NRIP1 NRIP2 NRP1 NRP2 NRXN1 NT5DC2 NTF3 NTF4 NTM NTN1 NTN3 NTN5 NTS NUDT17 NUMA1 NUTM2A NUTM2D NWD2 NXPH1 NXPH4 NYNRIN OBSCN OBSL1 OCA2 OGG1 OLFM4 OLFML2A OLFML3 OPCML OPHN1 ORAI2 ORAI3 OSBP2 OSR1 OTX1 OXER1 OXR1 P2RY1 P3H2 P3H3 P3H4 PABPC4L PACS2 PAM PAMR1 PAPPA2 PAPSS1 PARD3B PARD6G PAX7 PAX9 PBLD PBX2 PCBP4 PCDH10 PCDH18 PCDH20 PCDH7 PCDH8 PCDHA8 PCDHB10 PCDHB11 PCDHB13 PCDHB14 PCDHB2 PCDHB5 PCDHB6 PCDHB8 PCED1A PCK1 PCLAF PCNX4 PCOLCE PCP4 PCSK2 PDE10A PDE11A PDE3A PDE4D PDE5A PDE9A PDGFC PDGFD PDGFRB PDK2 PDLIM7 PDX1 PDZK1 PDZRN3 PFKM PGA3 PGA5 PGAP1 PGCKA1 PHC2 PHEX PHF21A PHLDB2 PIEZO2 PIGR PIGZ PIK3C2B PIK3C2G PIK3R1 PITX1 PITX2 PKD1 PKDCC PKHD1 PKNOX2 PKP4 PLA2G12B PLAGL1 PLAGL2 PLCB1 PLCE1 PLCH1 PLCL1 PLCL2 PLEKHA6 PLEKHG2 PLEKHG3 PLEKHH2 PLEKHM3 PLK2 PLPPR1 PLPPR5 PLSCR3 PLXNA2 PLXNA3 PLXNB1 PM20D2 POFUT2 POFUT4 POGLUT3 PON2 POU2AF3 PPARA PPARGC1A PPFIBP1 PPFIBP2 PPP1R3E PPP3CA PRDM11 PRDM16 PRDM5 PRDM6 PRICKLE2 PRIMPOL PRKAA2 PRKACB PRKCE PRKD1 PRKG1 PRKG2 PRLR PROM2 PROSER3 PROX1 PRR15L PRR16 PRR18 PRRG2 PRRT1 PRRT2 PRSS1 PRTFDC1 PRTG PSCA PTCHD4 PTGDR2 PTGER1 PTGR3 PTHLH PTK6 PTMS PTN PTPN13 PTPN21 PTPRK PTPRM PTPRT PTX3 PURG PXK PXYLP1 RAB17 RAB25 RAB27B RAB38 RABGAP1 RABL2A RAI1 RALGDS RALGPS1 RAPGEFL1 RARA RARB RARG RASEF RASL10B RASSF10 RASSF6 RASSF9 RB1 RBBP8NL RBFOX2 RBL2 RBM20 RBP3 RD3 REG4 RELN REPIN1 RFLNA RFTN2 RGL2 RGMB RGN RGS12 RGS13 RGS5 RGS6 RGS9BP RHOB RHOBTB1 RHOBTB3 RHOU RILPL1 RIPK1 RIPOR2 RIT1 RNASEL RND3 RNF103 RNF112 RNF128 RNF144A RNF146 RNF152 RNF169 RNF208 RO60 ROBO1 ROBO2 ROR1 ROR2 RORA RPGRIP1L RPH3AL RPS6KA3 RSPO2 RSPO3 RTL5 RTL6 RTL8B RTL8C RUFY2 RWDD2B RXRA S1PR3 SALL1 SAMD10 SAMD11 SAMD14 SAMD5 SANBR SARDH SARM1 SATB1 SATB2 SAXO2 SBF2 SCARA3 SCARF2 SCGN SCMH1 SCN2B SCN4B SCN7A SCTR SCUBE3 SDC1 SDC3 SDK1 SEC16B SELENBP1 SELENOP SEMA3D SEMA3E SEMA3F SEMA3G SEMA4F SEMA4G SEMA5A SEMA5B SEMA6D SENP7 SERINC2 SERPINA10 SERPINA6 SERPINI1 SERTAD2 SETBP1 SFRP1 SFT2D3 SFTA2 SGCA SGCE SGCZ SGK2 SGPP1 SH3BP5 SH3D19 SH3YL1 SHANK2 SHH SHISA2 SHISA6 SHOX2 SHROOM1 SHROOM4 SHTN1 SIK2 SIPA1L3 SIX5 SLC10A7 SLC13A2 SLC15A2 SLC17A4 SLC1A1 SLC22A17 SLC22A2 SLC22A3 SLC22A5 SLC22A7 SLC22A8 SLC23A1 SLC23A3 SLC26A1 SLC26A2 SLC29A4 SLC2A10 SLC2A4RG SLC30A10 SLC34A3 SLC35E2B SLC38A3 SLC38A4 SLC39A2 SLC39A5 SLC39A6 SLC3A1 SLC40A1 SLC44A3 SLC44A4 SLC44A5 SLC46A1 SLC4A4 SLC5A3 SLC5A9 SLC6A15 SLC6A4 SLC7A9 SLC9B2 SLCO1C1 SLIT3 SLITRK3 SLITRK6 SMAD9 SMARCA1 SMARCD3 SMIM24 SMO SMPX SMTNL2 SMYD1 SNCA SNCAIP SNTB1 SNURF SNX1 SORBS2 SORCS3 SORD SOS1 SOSTDC1 SOWAHA SOX11 SOX12 SOX5 SOX6 SPAG16 SPAG17 SPATA20 SPATS2L SPDEF SPEF2 SPEG SPHK2 SPIN2A SPINK1 SPOCK3 SPOP SPTLC3 SPTSSB SPX SRC SRGAP3 SSBP2 SSTR5 ST3GAL1 ST6GAL2 ST6GALNAC5 ST8SIA1 ST8SIA2 STAP2 STC1 STK38 STON1 STOX1 STRA6 STX19 SUCLG2 SUFU SULT1B1 SULT1C2 SULT1E1 SUMF1 SUN2 SUOX SVIL SYDE1 SYNE3 SYNE4 SYNGAP1 SYNGR1 SYNJ2 SYT10 SYT4 SYT9 SYTL5 TAFA1 TANC1 TAS2R10 TAS2R14 TAS2R50 TBC1D19 TBC1D32 TBC1D9 TBL1X TBX15 TBX2 TBX3 TCAF1 TCEA3 TCF12 TCF4 TCF7L2 TCP11L2 TCTN1 TCTN2 TEAD1 TEAD3 TECTA TENM2 TENM4 TENT5A TET2 TGFB2 THBS3 THPO THRB THSD4 TIPARP TLCD4 TLCD5 TLL1 TM4SF18 TM4SF20 TM4SF4 TM7SF2 TMC4 TMEM100 TMEM106C TMEM107 TMEM14A TMEM169 TMEM17 TMEM170B TMEM178A TMEM198 TMEM216 TMEM253 TMEM263 TMEM59L TMEM79 TMEM88 TMEM98 TMLHE TMPRSS13 TMPRSS2 TMTC2 TNC TNFRSF11A TNFRSF19 TNFSF15 TNIK TNN TNNC1 TNNI1 TNNT2 TNS2 TOM1L1 TOX3 TP53I11 TP53I3 TP53INP1 TP63 TPPP3 TRAPPC9 TRIB2 TRIL TRIM3 TRIM5 TRIM67 TRIO TRO TRPC1 TRPC4 TRPC6 TRPM5 TRPV6 TSKU TSPAN1 TSPAN11 TSPAN2 TSPAN8 TSPOAP1 TSPYL4 TTC23 TTC28 TTC3 TTC33 TTC38 TTC9 TTLL3 TTN TTR TUB TUBB1 TWSG1 TXNDC16 UBE2E3 UBE2J1 UBQLN2 UGT8 UHRF2 UNC13C UNC5C UNC5CL UPK1B UPK2 UPK3A USH1C USH2A USP3 USP30 UTRN VANGL2 VASN VAX2 VCAN VEGFA VEPH1 VGLL1 VGLL4 VIL1 VILL VIPR2 VLDLR VPS13B VPS37D VPS9D1 VSTM2L VTCN1 VWA7 WASF1 WDR17 WDR31 WDR35 WDR86 WEE2 WFIKKN1 WIF1 WLS WNT11 WNT4 WNT5A XKR5 XPNPEP2 XXYLT1 YAF2 YAP1 YPEL1 ZBED3 ZBTB12 ZBTB22 ZBTB38 ZBTB4 ZBTB41 ZBTB47 ZC3H12B ZC3H6 ZC4H2 ZCCHC12 ZCCHC18 ZCCHC3 ZDHHC2 ZDHHC21 ZFHX3 ZFP14 ZFP90 ZFTA ZHX2 ZKSCAN7 ZMIZ1 ZMYND11 ZNF112 ZNF135 ZNF197 ZNF214 ZNF219 ZNF224 ZNF248 ZNF251 ZNF280D ZNF319 ZNF322 ZNF333 ZNF362 ZNF396 ZNF404 ZNF41 ZNF423 ZNF425 ZNF436 ZNF439 ZNF467 ZNF491 ZNF497 ZNF503 ZNF512 ZNF518B ZNF536 ZNF583 ZNF584 ZNF599 ZNF608 ZNF624 ZNF627 ZNF629 ZNF660 ZNF664 ZNF70 ZNF703 ZNF711 ZNF740 ZNF774 ZNF785 ZNF792 ZNF827 ZNF843 ZNF846 ZNF853 ZNF862 ZSCAN23 ZSCAN26 ZSWIM6 ZSWIM8
